Paper: PMC4152729
Gene lists read by software from the paper's tables and supplementary files (Rummagene). Names were converted to human gene symbols, whatever the organism studied; row order is not kept.

Column: v1.xml-TABLE_V-Group_5
Genes (6): ALDH1A1, CLOCK, GLRA1, HTR2C, OXT, SLC18A2

Column: v1.xml-TABLE_VI-Unnamed_7
Genes (5): BDNF, CRHR1, GABRB3, GABRG3, HTR3B
